Paper: PMC6207735
Gene lists read by software from the paper's tables and supplementary files (Rummagene). Names were converted to human gene symbols, whatever the organism studied; row order is not kept.

Column: 41598_2018_34290_MOESM3_ESM.xlsx-Sheet1-Supplementary_Table_2S_PCR_primer_sets_used_in_custom_panel_for_Ion_PGM_system
Caption: Library kit 2.0 (Thermo Fisher Scientific) with primer sets as shown in Supplementary Table **2S**  Supplementary Table2S
Genes (344): IFT122 TACC3 DMD SAE1 ATP13A3 VPS13D TFPI2 PIGG CEP295 ABCA4 PREX2 ATAD2B BRIP1 ADGRB2 NUP37 PLCH1 MXRA5 ST7L DYNC2H1 GORASP1 DCC PTPN18 TG NT5C1B NBAS NAV1 APC POLA1 SPG11 PCDHB3 SCLT1 CTTNBP2 WDFY3 UTP25 RSAD2 PNPLA3 VPS13C GATA2 UACA SYNE2 TLR5 NUP35 RPE65 MLPH ZNF557 CHD9 ANKHD1 TBCK BBS12 PYGB CDK12 POMP ZC3H13 ABCA1 BTN3A3 LYST KNDC1 NSMAF CD1D KAT2B TBC1D8 BIRC2 ZDHHC11 TREM2 FKBP5 NPHS1 RBM15 PAPPA SCG2 ILKAP CREM CSMD1 KDM3A PRDX4 ROBO1 MON2 APOH RRM2 TFIP11 ARID2 ERO1A NUP155 KNL1 TMTC3 DNAJC10 GOLGB1 ALAS1 SPOCD1 TTC5 ZC3H14 MARK4 DAB2 HYAL1 PTPRQ EARS2 MTPAP ENOSF1 RSBN1L LRCH1 RFT1 PLCH2 IQGAP2 TRAIP ATXN2 CBR1 CHD7 SYNE4 UTRN XRN1 USP19 CYB5R4 BLTP1 TNS1 RGL3 NIPBL ADAM28 ARHGAP5 BEST1 ZYG11A KIF20B PRICKLE1 CUL9 LRCH3 SCLY MND1 CCDC57 TRHR UNC80 ZNF234 PTGS2 SORBS2 PCDHB7 MCHR2 DIP2B RAB11FIP1 CPEB2 DOCK7 RNF32 FGG MTFR1 SDCCAG8 HTR2C LAMB4 ERBB4 TERB2 RELCH HRH4 UGT1A3 FAM111B ITGA4 RIMS2 FLG2 FLNB CEP135 KCTD14 NEURL4 NFE2L3 MAGEB4 MEGF6 ZNF41 GC DHX57 MET FER1L6 SHPRH CRB1 RREB1 MROH8 OFD1 HERC2 CTAGE1 USPL1 KIF4B JMJD1C PLXDC1 CD84 ZNF16 PKP2 BPTF NUP214 PCDHA11 KLHL1 AP1G2 TRAF3IP2 BIRC6 CNOT1 IFT38 RPGRIP1L NOC3L NOS1 MRPL24 NYAP1 TTC3 GDF2 CMBL GRTP1 HYDIN IL33 BRD10 MYO9A CDC27 EIF3A PBX3 YWHAE ANKLE2 PDE4DIP TPR KIF13A SMG7 SAMSN1 FLG CHML ARFGEF1 TFF3 TNFRSF10B MEFV KCNRG CDC42BPA KTN1 XPO5 DDX55 SDHA PLEKHG5 CIT SPINK5 TLR2 DYM ERICH3 HERC6 ROCK2 ATAD5 ZNF223 TENM2 KMT2E FRAS1 PHF1 UGT8 CYP27A1 ATP5MC3 ZNF586 HSPG2 SCN7A ZNF347 CASP10 GPD1 PARP14 RNF212 VPS13B PKD1 CSDE1 TJP1 ATAD1 TMEM131L CYP2C8 USP53 ZNF395 ENOX2 MIB2 RNF149 TBC1D8B JUP NPR1 MTMR11 FTSJ3 SNX19 MUC5B PTPRC STYXL1 THOC2 SKIC3 PAK2 HIBADH HELZ KCNB1 MMP17 CCM2 ZNF592 TSGA10 PRR15L CPLANE1 RMC1 SAR1A ACAD9 KIF13B SIN3A MAGEC2 ZNF484 ABCA13 AVIL MBTPS1 CYB5A CHRNB1 GRPR AKAP9 PXDNL ZRSR2 DNAH17 SLF1 RPS24 WBP4 ACOT13 KIF6 RNF17 NKTR SLC44A3 PRR14 CDH10 GLB1L NSMCE1 UGT2B4 CSE1L MAST2 EVA1C CPAP RYR3 ZNF763 FMNL3 ALG3 WWTR1 ALS2 DNASE1L3 DCTN4 BMS1 NUP210L NF1 PRDM5 INTS1 ZNF717 RELL1 MINK1 RNF123 ZNF773 HPGDS NPM2 DNAJA1 TPTE2 SLC25A26 MAN1B1 BNIPL PIWIL1 MTTP TOX4 MSR1 MAP1B

Column: 41598_2018_34290_MOESM4_ESM.xlsx-Sheet1-Supplementary_Table_3S_Comparison_of_somatic_mutations_in_ERa-positive_breast_cancers_using_SOLiD5500_and_Ion_PGM
Caption: as point mutations identical to those in WES (Fig. 2A, Supplementary Table 2S and **3S**)  Supplementary Table3S
Genes (224): CHML SLF1 ERO1A MTPAP NUP214 BRIP1 ERICH3 KIF20B RNF32 CSMD1 KIF13B PCDHB7 AP1G2 ATAD2B BMS1 RNF212 MIB2 CMBL TNFRSF10B SORBS2 CCM2 PKP2 RFT1 USP53 CHD7 DIP2B PARP14 PCDHA11 FAM111B BIRC2 BBS12 HERC6 TSGA10 ZYG11A ZC3H14 OFD1 LAMB4 RSBN1L NUP37 MAST2 TENM2 PCDHB3 UGT1A3 CYP27A1 NPM2 SHPRH INTS1 ATP13A3 NUP210L MXRA5 VPS13D IFT38 HIBADH DYNC2H1 ITGA4 WBP4 CUL9 ABCA1 CHRNB1 MMP17 MSR1 SAR1A TFPI2 NYAP1 TLR2 PDE4DIP APC SIN3A CHD9 USP19 RAB11FIP1 MON2 ZNF592 DCC CYB5A DDX55 THOC2 CCDC57 DYM UGT2B4 BRD10 TLR5 MET ZDHHC11 HERC2 ZNF484 DNAH17 ERBB4 TRHR MAGEB4 SPINK5 CIT TOX4 CPEB2 MTMR11 BIRC6 TFF3 FER1L6 DHX57 PRR15L HTR2C BEST1 NT5C1B CYP2C8 NPHS1 KMT2E ADAM28 PRR14 RYR3 RRM2 ST7L KCTD14 TFIP11 RMC1 LYST HYDIN ZNF586 TPTE2 KLHL1 CBR1 CSE1L PKD1 ARHGAP5 FGG UGT8 GORASP1 ATAD1 HPGDS FTSJ3 ZNF395 ALAS1 RELCH HYAL1 TMEM131L DNAJA1 CEP135 ZNF347 SCLY MYO9A RNF123 ROCK2 RPE65 CEP295 BTN3A3 GOLGB1 MBTPS1 CD1D NUP155 PREX2 POMP ATAD5 EARS2 TREM2 ZC3H13 ABCA13 STYXL1 CDH10 KIF13A MARK4 DMD NPR1 TBC1D8B WDFY3 ZNF16 SDCCAG8 CD84 KIF6 ZNF223 MINK1 KNL1 MTFR1 ACOT13 DNASE1L3 UTRN CSDE1 HELZ DOCK7 PTPRC PAK2 LRCH3 SAE1 MCHR2 MTTP PIWIL1 NBAS GRTP1 CDC27 KDM3A WWTR1 PCDHB10 MAGEC2 GDF2 TPR HRH4 ZNF717 NSMAF JUP ANKLE2 CASP10 CTTNBP2 ZNF763 RBM15 CTAGE1 SKIC3 BNIPL GATA2 TJP1 RREB1 MAP1B EVA1C SMG7 POLA1 ENOSF1 PTPRQ CDK12 PXDNL ZNF557 PHF1 TRAF3IP2 PLXDC1 MND1 FRAS1 BPTF ILKAP

Column: 41598_2018_34290_MOESM5_ESM.xlsx-Sheet1-Unnamed_1
Caption: belonged mainly to 3 categories, enzymes, transporters, and transcription regulators (Fig. 2B,C, Supplementary Table **4S**)  Supplementary Table4S
Genes (206): CDK12 PAK2 CHML USP53 TLR5 CPEB2 MAGEB4 BRIP1 WDFY3 KIF13B NYAP1 NPM2 PTPRQ PKD1 CHD7 PARP14 CBR1 RYR3 BIRC2 KDM3A MTFR1 NUP214 ITGA4 NBAS RBM15 ZNF763 PRR14 CIT SDCCAG8 BNIPL RRM2 MSR1 TPR RMC1 PIWIL1 AP1G2 TENM2 KLHL1 TOX4 ACOT13 BMS1 TFIP11 KIF13A SAE1 PTPRC FRAS1 MINK1 DMD ZNF717 SKIC3 ERICH3 RREB1 PCDHA11 RPE65 RNF32 TJP1 ARHGAP5 CYP27A1 CCM2 CD84 ZNF484 ERO1A PDE4DIP MXRA5 ST7L MAP1B NUP210L PREX2 HPGDS MON2 KIF6 HERC2 ATAD5 MIB2 CMBL MTPAP APC MET ATAD2B STYXL1 CTAGE1 SAR1A BIRC6 MTMR11 BBS12 FER1L6 GOLGB1 CCDC57 NSMAF CD1D PCDHB3 GRTP1 DHX57 MAST2 ILKAP DDX55 NPHS1 BRD10 TREM2 TPTE2 DYM IFT38 HRH4 CEP295 DNAJA1 MARK4 POMP GATA2 TBC1D8B DCC SMG7 NT5C1B TSGA10 DNASE1L3 ADAM28 ABCA1 ATAD1 GDF2 CASP10 CSE1L HYDIN CYB5A SORBS2 EARS2 TFF3 CSDE1 CDH10 MMP17 TRHR RNF123 ALAS1 FAM111B ZNF347 ABCA13 KNL1 KMT2E ZC3H14 USP19 LRCH3 SPINK5 EVA1C ZNF557 SCLY KCTD14 NUP37 CUL9 PLXDC1 NUP155 DYNC2H1 ANKLE2 DOCK7 PKP2 CYP2C8 KIF20B PHF1 THOC2 SHPRH RNF212 ZC3H13 CEP135 DIP2B MBTPS1 PCDHB7 DNAH17 CSMD1 NPR1 TMEM131L POLA1 HERC6 WBP4 RELCH HELZ CHRNB1 ROCK2 ERBB4 HYAL1 ENOSF1 BTN3A3 LAMB4 LYST TLR2 VPS13D ZNF586 SLF1 INTS1 RFT1 FGG FTSJ3 SIN3A MAGEC2 ZNF223 ZNF592 HTR2C PXDNL UTRN PRR15L MND1 HIBADH RSBN1L JUP TRAF3IP2 MTTP TNFRSF10B BEST1 ZDHHC11 ATP13A3

Column: 41598_2018_34290_MOESM6_ESM.xlsx-Sheet1-Supplementary_Table_5S_Classification_of_genes_with_somatic_mutations_in_ERa-positive_breast_cancers
Caption: to 3 categories, enzymes, transporters, and transcription regulators (Fig. 2B,C, Supplementary Table 4S and **5S**)  Supplementary Table5S
Genes (206): RFT1 CCDC57 SMG7 PREX2 SKIC3 TREM2 FAM111B SAR1A ANKLE2 WBP4 PKD1 ZC3H13 ZNF223 TBC1D8B MAP1B RNF32 MAGEB4 PCDHB3 HSPG2 EVA1C MARK4 PTPRQ CHML CIT MSR1 SLF1 HPGDS CDK12 CUL9 FTSJ3 SDCCAG8 HRH4 BRD10 BRIP1 SHPRH CMBL PAK2 CCM2 KNL1 CD1D CYP27A1 ABCA1 DMD RYR3 PXDNL WDFY3 MBTPS1 KIF13A TRAF3IP2 HIBADH ERO1A ZNF484 MTFR1 CPEB2 LAMB4 ERBB4 ABCA13 USP19 PIWIL1 PHF1 LRCH3 CYP2C8 TPR BMS1 BTN3A3 PLXDC1 TLR2 GOLGB1 CD84 PARP14 MTTP NSMAF RBM15 CHRNB1 SCLY HERC2 ADAM28 NPHS1 DNASE1L3 GDF2 ZNF592 APC NYAP1 FER1L6 NUP214 AP1G2 MIB2 RNF212 ATAD2B BIRC6 DDX55 MET TRHR FRAS1 MTPAP DIP2B ZNF347 HYAL1 TENM2 GRTP1 CTAGE1 MON2 TOX4 NPM2 ACOT13 ITGA4 RPE65 DOCK7 ST7L CYB5A TLR5 STYXL1 KCTD14 TPTE2 RELCH HELZ MTMR11 ERICH3 ATP13A3 KIF13B SPINK5 NT5C1B NUP155 ROCK2 ATAD1 BNIPL CBR1 MINK1 EARS2 DCC CEP295 CDH10 CSDE1 GATA2 ZNF763 POMP DYNC2H1 RREB1 BBS12 MXRA5 BIRC2 PKP2 TNFRSF10B TMEM131L VPS13D MAST2 SAE1 KDM3A RMC1 RSBN1L ENOSF1 CEP135 HERC6 KLHL1 ZC3H14 DYM SIN3A PTPRC PCDHA11 ZNF586 NUP37 BEST1 TSGA10 KMT2E UTRN NBAS LYST NUP210L PCDHB7 ILKAP CSMD1 TFIP11 PRR15L RRM2 POLA1 DNAH17 CSE1L MND1 DNAJA1 PDE4DIP CASP10 NPR1 ATAD5 TFF3 DHX57 TJP1 KIF20B FGG ZDHHC11 RNF123 JUP INTS1 USP53 HYDIN IFT38 THOC2 ARHGAP5 MMP17 CHD7 PRR14 ZNF557 ZNF717 MAGEC2 ALAS1 KIF6 SORBS2
